Paper: PMC11329406
Gene lists read by software from the paper's tables and supplementary files (Rummagene). Names were converted to human gene symbols, whatever the organism studied; row order is not kept.

Column: 428_2023_Article_3583.nxml-Table_1-Antibody
Genes (6): SATB2 MUC6 SMAD4 MUC2 GPA33 CDH17
